Gene lists read by software from the paper's tables and supplementary files (Rummagene). Names were converted to human gene symbols, whatever the organism studied; row order is not kept.

Genes (17): RPS13 RPS26 RPS16 RPS19 RPS23 RPS20 RPS21 RPS27 RPS29 HTR1E RPS15 RPS25 FAU RPS24 RPS28 RPS17 RPS18
Column: 41467_2025_57161_MOESM1_ESM.pdf-4-S12

Paper: PMC11904233
